Source: Rummagene, which extracts columns of genes from supplementary tables. Genes are given as human symbols even where the study used another organism, and not in the table's order.

Genes (11): KAT2B, HDAC7, KAT5, SIRT3, HDAC5, HDAC2, SIRT7, HDAC3, HDAC10, HDAC9, SIRT6
Column: fcell-13-1705966.nxml-TABLE_1-Histone_modification_enzyme

Paper: PMC12702955
